Paper: PMC11829653
Source: Rummagene, which extracts columns of genes from supplementary tables. Genes are given as human symbols even where the study used another organism, and not in the table's order.

Column: NIHMS2052771-supplement-1.pdf-4-SAMHD1_pSAMHD1
Genes (11): AIM2 BRD4 IFI16 IFIT1 IFIT3 MX1 MX2 PAF1 SLFN11 TLR9 TRIM28
